Source: Rummagene, which extracts columns of genes from supplementary tables. Genes are given as human symbols even where the study used another organism, and not in the table's order.

Genes (8): TNFRSF11B, GPC2, ZNF687, TNFRSF11A, LMNA, GPC3, SQSTM1, GYPC
Column: v1.xml-Table_4-Category

Genes (7): TNFRSF11B, GPC2, GPC1, GPC3, TNFRSF11A, ZNF687, SQSTM1
Column: v1.xml-Table_5-Variable_name; v1.xml-Table_6-Independent_variables

Paper: PMC5046831
